Paper: PMC9547065 (part 1 of 3)
Source: Rummagene, which extracts columns of genes from supplementary tables. Genes are given as human symbols even where the study used another organism, and not in the table's order.

Column: 41467_2022_33427_MOESM6_ESM.xlsx-eQTLs_overlapping_Loops-eGene
Caption: that are potentially relevant for retinal gene regulation, we incorporated 14,859 previously reported retina eQTLs**3**  Supplemental Data 3
Genes (1768): A4GALT, AASS, ABAT, ABCA4, ABCA8, ABCB8, ABCB9, ABCC3, ABCC5, ABCC8, ABCF3, ABHD17C, ABLIM3, ACAA2, ACAD11, ACADSB, ACAP1, ACAT2, ACBD4, ACO2, ACOT1, ACOT2, ACP6, ACSS2, ACTC1, ACTL6B, ACTMAP, ACTN1, ACTR5, ADA2, ADAM11, ADAM20, ADCY4, ADCY5, ADD2, ADHFE1, ADK, ADPGK, ADPRH, ADSS1, AFG1L, AGAP1, AGAP3, AGL, AGO1, AHNAK2, AIPL1, AIRIM, AK7, AK9, AKAP1, AKAP6, AKAP7, AKAP8, AKIP1, AKR1C2, AKR7A2, AKT1, ALAD, ALDH18A1, ALDH1A2, ALDH1A3, ALDH1B1, ALDH6A1, ALDH7A1, ALDH8A1, ALDOC, ALG11, ALG9, ALKBH3, ALPL, AMIGO2, AMOTL2, ANAPC13, ANAPC5, ANKEF1, ANKK1, ANKLE2, ANKRD10, ANKRD13C, ANKRD24, ANKRD33, ANKRD53, ANKS6, ANXA6, ANXA7, AOC2, AP2M1, AP3M1, AP3M2, APC2, APCDD1, APH1B, APIP, AQP11, AQP3, AQP6, ARAP1, ARAP3, ARFGEF2, ARGLU1, ARHGAP29, ARHGAP45, ARHGEF10L, ARHGEF35, ARHGEF7, ARL1, ARL17A, ARL4A, ARL4D, ARL6IP4, ARMH4, ARPC5, ARPIN-AP3S2, ARSG, ASCC1, ASCC2, ASF1A, ASIC1, ASIC4, ASNS, ASPDH, ATF1, ATF4, ATF7, ATG16L2, ATG5, ATN1, ATP11A, ATP11B, ATP13A2, ATP13A4, ATP1A4, ATP2C1, ATP5MC2, ATP5MJ, ATP6V0A2, ATP6V0B, ATP7B, ATP8B3, ATP9A, ATXN7L2, AUP1, AVEN, AXDND1, B3GALT6, B3GAT3, B4GALNT1, BABAM1, BACH1, BAHCC1, BAIAP2, BAMBI, BCAR1, BCL7B, BDH2, BDP1, BEST1, BICDL1, BICRA, BIRC7, BLTP3B, BMP3, BMPR1A, BNIP2, BOD1, BOLA3, BPHL, BPNT1, BRINP1, BRK1, BSPH1, BTBD19, BTBD2, BUD23, C11orf98, C12orf43, C16orf86, C19orf18, C1orf115, C1orf141, C1orf52, C5AR1, C6orf120, C6orf132, C8orf58, C9orf72, CAB39L, CABP4, CABP5, CACNA1S, CACNA2D4, CACNG4, CALM3, CALML4, CAMK2N1, CAP2, CAPG, CAPN14, CAPN2, CAPRIN2, CAPS, CARD10, CARD8, CARMIL3, CARNMT1, CASC3, CASD1, CASQ1, CASTOR1, CAV2, CBLN3, CBR4, CBX3, CCAR2, CCDC102B, CCDC110, CCDC122, CCDC144A, CCDC171, CCDC174, CCDC18, CCDC24, CCDC50, CCDC62, CCDC80, CCDC81, CCDC82, CCDC88B, CCDC90B, CCDC9B, CCK, CCNB1IP1, CCP110, CCR6, CCS, CCT2, CCZ1B, CD109, CD207, CD24, CD274, CD276, CD4, CD40, CD47, CD59, CD72, CD82, CDC26, CDC34, CDC37, CDH22, CDK3, CDK5R2, CDK5RAP1, CDK8, CDS2, CECR2, CELF6, CELSR2, CEMIP2, CENATAC, CENPE, CEP112, CEP126, CEP128, CEP131, CEP250, CEP41, CEP43, CEP44, CEP85, CFAP161, CFAP61, CFAP91, CGGBP1, CHAF1A, CHD1L, CHD2, CHFR, CHKB, CHLSN, CHMP4A, CHPT1, CHRNA2, CHRNA3, CHRNB1, CHST2, CIB1, CIB2, CIMIP5, CIT, CKAP4, CKMT1A, CLDN1, CLDN12, CLDN15, CLEC18B, CLEC4F, CLHC1, CLN5, CLN6, CLSTN1, CLU, CMKLR1, CNIH1, CNIH4, CNKSR1, CNN2, CNOT12, CNPY1, CNRIP1, CNTN1, COG1, COG5, COG6, COL22A1, COL25A1, COL4A3, COL4A4, COL8A2, COL9A2, COMT, COPB2, COPZ1, COQ3, COQ5, COQ7, COX16, COX20, COX7A2L, CPNE4, CPPED1, CPT1B, CPT1C, CREG1, CROT, CRX, CRYAB, CRYBG3, CRYGS, CRYZ, CSNK1G2, CTH, CTSA, CUEDC1, CUX1, CXCL12, CXCL14, CYB561D2, CYB5R1, CYP2D6, CYP2D7, CYTH1, CYTH2, CZIB, DAD1, DAO, DBF4B, DBNL, DCAKD, DCBLD2, DCN, DCST1, DCUN1D1, DDIT4, DDOST, DDR2, DDX1, DDX18, DDX21, DDX55, DDX59, DELE1, DENND5B, DEPTOR, DET1, DGKZ, DGLUCY, DHRS1, DHRS13, DHX35, DIDO1, DIS3L, DISC1, DIXDC1, DLG1, DLG4, DLK2, DMAC2, DNAAF19, DNAAF2, DNAAF5, DNAH17, DNAH5, DNAJB11, DNAJB5, DNAJC11, DNAJC13, DNAJC6, DNAL1, DNHD1, DNMBP, DOCK4, DOCK8, DOK6, DOP1B, DOT1L, DPCD, DPH1, DPY19L2, DPYSL3, DRAM1, DRC11, DRC8, DRD1, DROSHA, DSCAML1, DSE, DSTYK, DTD2, DTNA, DTX3L, DUS2, DUS3L, DUSP3, DUSP8, DUT, DYNLL2, DYNLRB1, DYNLT2B, DYNLT5, DZIP1L, EBPL, ECE2, EDEM2, EFHC1, EFHD1, EFNB2, EFS, EGLN1, EGLN2, EID3, EIF2A, EIF2B3, EIF3F, EIF3G, EIF4ENIF1, EIF4G1, ELFN2, ELMO2, ELMOD1, ELOVL2, ELSPBP1, EMC1, EMC10, EMC4, EML1, EMP2, ENDOV, ENGASE, EPAS1, EPB41L2, EPB41L5, EPRS1, ERCC1, ERICH2, ERMARD, ERMP1, ESCO1, ESRRB, ETFA, ETFRF1, ETNK2, EXOSC10, EXT2, EXTL1, FAH, FAM107A, FAM114A1, FAM168A, FAM171A1, FAM174B, FAM187A, FAM194C, FAM221A, FAM222A, FAM241B, FAM91A1, FAR2, FASTK, FASTKD2, FASTKD3, FBRSL1, FBXO45, FBXO7, FCF1, FDX1, FEM1A, FES, FGF14, FGF2, FGFBP3, FHIP2B, FIGNL1, FIS1, FKTN, FLACC1, FMC1-LUC7L2, FMOD, FN3K, FNDC1, FNDC5, FOXJ3, FOXRED1, FRAT1, FREM1, FRRS1, FSTL1, FUT6, FZD4, GABARAPL1, GABPB1, GABRD, GABRR1, GABRR3, GALK2, GALNT4, GANAB, GAP43, GAS2L1, GAS7, GATAD1, GATD1, GBP1, GBP3, GCLC, GEMIN7, GET1, GET4, GFM1, GGCX, GGT7, GHITM, GIGYF1, GLCCI1, GLDN, GLRX2, GLRX3, GLTP, GMPS, GNA11, GNG12, GNMT, GNPDA2, GNPTAB, GOLGA3, GOLGA6L10, GOLGA8A, GPAT4, GPC6, GPN3, GPR135, GPR137B, GPR146, GPR153, GPR160, GPR162, GPR180, GPR37L1, GPRIN1, GPS2, GPX1, GPX4, GRAMD1A, GRAMD1B, GREB1, GRIA2, GRK3, GRK5, GRM4, GRPEL1, GSKIP, GSS, GSTM5, GSTZ1, GTF2H3, GTF2H5, GTF3A, GTF3C1, GTF3C6, GTPBP8, GUF1, H3C6, HABP4, HACL2, HAP1, HAPLN3, HAUS1, HBEGF, HDAC2, HDDC2, HEBP1, HEG1, HES1, HEXA, HEXB, HEY1, HFM1, HGS, HHAT, HHIPL1, HIC1, HINFP, HINT3, HIP1R, HK1, HKDC1, HMGB1, HMGN1, HPCA, HPS4, HS1BP3, HSD17B14, HSD17B6, HSP90AA1, HSP90B1, HSPA14, HTATIP2, HTR2A, HTRA1, HVCN1, IARS1, IARS2, IBTK, IER3IP1, IFI44, IFI44L, IFIT5, IFNLR1, IFT122, IFT25, IFT57, IFT80, IGDCC4, IGF1R, IGFL4, IGFLR1, IGHMBP2, IGSF11, IGSF21, IGSF9, IKBKB, IL11RA, IL17RA, ILDR2, ILK, ILRUN, IMPDH1, INAFM1, INAFM2, INCENP, INSIG1, INSR, INSYN1, INTS14, INTS4, INTS5, IP6K3, IPO13, IQCB1, IQCK, IQGAP1, IRAG1, IRAG2, IRF2BPL, IRF3, IRF6, ISL2, ITGA5, ITGA9, ITGB7, ITPA, JAG1, JAKMIP2, JMJD6, JMJD7, JRKL, KALRN, KANSL2, KASH5, KAT2A, KBTBD12, KCNA1, KCNA2, KCNAB1, KCNC4, KCND2, KCNH2, KCNMA1, KCNMB3, KCTD10, KCTD15, KDELR3, KDM2B, KDM5B, KDM7A, KHK, KHNYN, KIAA0408, KIAA1549, KIF16B, KLF3, KLF6, KLHL12, KLHL24, KLHL35, KLK10, KLRD1, KLRG1, KLRK1, KPNA3, KPNA5, KRAS, KRT10, KSR1, KTN1, KYAT3, L3MBTL2, L3MBTL3, LACC1, LAMA3, LAMA5, LAMP5, LARP1, LASP1NB, LCMT2, LCP1, LDAH, LDLR, LDLRAD3, LEFTY1, LEKR1, LEMD2, LEPROT, LGALS9, LGALSL, LIG1, LIG3, LIN28B, LIN52, LIN7C, LIPA, LIPG, LNP1, LOXL2, LPCAT1, LPCAT2, LPIN1, LPIN2, LRCH1, LRCH4, LRIT2, LRP2BP, LRRC20, LRRC27, LRRC34, LRRC46, LRRC49, LRRC74B, LRRCC1, LRRIQ3, LRRK1, LSG1, LSM14A, LSM14B, LTB4R, LTB4R2, LUZP1, LYPD6, LYRM1, LYRM9, LYSMD4, LZTR1, MAB21L1, MAB21L2, MACROD1, MAD1L1, MAF1, MAGEF1, MAN1A1, MAN2A2, MAP10, MAP1LC3B2, MAP2K1, MAP2K5, MAP3K13, MAP7D1, MAPK6, MAPK8, MAPKAPK5, MAPKBP1, MAPRE2, MBNL1, MCFD2, MCM3, MCM9, MDH1B, ME3, MECR, MED18, MED29, MED7, MED8, MEF2A, MELTF, MERTK, MESP1, MESP2, MEST, METTL22, METTL25B, METTL6, MFN1, MFSD1, MFSD2A, MGAT4A, MGAT5B, MGLL, MGME1, MGST3, MIA3, MIEF1, MINAR1, MINDY4, MIOS, MKKS, MLF2, MLXIPL, MMAB, MMP2, MMP24OS, MNS1, MOB3B, MOK, MPHOSPH9, MPI, MPP7, MRC2, MRE11, MRGBP, MRM2, MRO, MRPL10, MRPL15, MRPL18, MRPL32, MRPL34, MRPL35, MRPL37, MRPL55, MRPS10, MRTFA, MS4A6A, MS4A7, MSH4, MSMO1, MSR1, MTA2, MTBP, MTCL1, MTCL2, MTERF2, MTG2, MTIF3, MTMR4, MTUS1, MUL1, MVB12A, MXRA7, MYH15, MYH3, MYL12A, MYLK4, MYO15B, MYO1D, MYO1H, MYO5A, MYO5B, MYO5C, MYO7A, MYOM1, MYRFL, MYRIP, N4BP3, NAGK, NAPB, NAPSA, NARS2, NAV1, NAXE, NBEA, NBEAL2, NBPF10, NCBP2AS2, NCEH1, NCMAP, NCOA1, NCOA5, NCOA6, NCOA7, NCOR2, NCR3LG1, NDFIP1, NDFIP2, NDNF, NDUFA11, NDUFB5, NDUFS2, NDUFV2, NECAB2, NECAB3, NEIL1, NEIL2, NEK11, NEK2, NEK5, NELL2, NEMP1, NENF, NET1, NEURL1B, NF2, NFASC, NFATC2, NFKBIZ, NFYB, NFYC, NGEF, NHLRC3, NIN, NIPSNAP1, NIT2, NKPD1, NKTR, NMB, NME4, NME5, NME9, NMNAT3, NMRK1, NNAT, NOL4L, NOL6, NOM1, NOP10, NOS2, NPAS2, NPAS4, NPHP3, NPHS1, NPIPB6, NPM1, NPTX1, NQO2, NR1I2, NRBF2, NRXN2, NSFL1C, NSMCE1, NTM, NTPCR, NTRK3, NUAK2, NUCB2, NUDT14, NUDT2, NUMBL, NUP133, NUP160, NUP85, NVL, NXNL1, NXNL2, NXPE3, NXPH4, NXT1, OAT, OCEL1, OCIAD2, ODAD1, OPA3, ORAI1, ORC5, OSBPL1A, OSCP1, OSER1, OSGIN1, P2RY1, P2RY11, P3H3, P4HB, PABPC4, PACS1, PADI2, PAF1, PAFAH2, PAH, PALD1, PANX2, PAPPA2, PAQR3, PAQR4, PAQR7, PAQR9, PARD6B, PARK7, PARP11, PARP6, PARP9, PARPBP, PCBP3, PCDH9, PCDHA11, PCDHA12, PCDHA8, PCDHA9, PCDHAC2, PCDHB14, PCDHB3, PCDHGA2, PCDHGB4, PCK1, PCK2, PCM1, PCMT1, PCNP, PCSK4, PCYOX1L, PCYT1A, PDCD11, PDCD6IP, PDE2A, PDGFRL, PDHX, PDK2, PDPN, PDS5A, PEAK1, PEBP1, PEBP4, PEG10, PERP, PEX12, PEX14, PEX26, PEX3, PGAM5, PGBD4, PGBD5, PGCKA1, PGF, PHC3, PHETA2, PHF5A, PHLDB2, PHLPP1, PIAS1, PIERCE2, PIGN, PIGV, PIGZ, PIK3C2B, PIK3C3, PITPNM2, PITPNM3, PKD2, PKDCC, PKP1, PLA1A, PLA2G4B, PLA2G4C, PLA2G4D, PLA2G4E, PLAAT3, PLCH1, PLCXD2, PLEKHB1, PLEKHG1, PLEKHH1, PLIN1, PLOD2, PLS1, PLXDC2, PLXND1, PMS2, PNKP, PNMA8A, PNPLA2, PNPLA6, PODN, PODXL2, POLD2, POLG, POLM, POLR1F, POLR2H, POLR2I, POLR3H, POP5, POU2F1, PPARA, PPCDC, PPDPF, PPFIA4, PPM1L, PPP1R1B, PPP1R2, PPP2R3A, PPP2R3C, PPP2R5A, PPP3CC, PPP3R1, PPT1, PPTC7, PRCD, PRDM8, PRDX2, PRELID3B, PRELP, PREP, PRIM2, PRKAB1, PRKCA, PRKCB, PRKCH, PRKCSH, PRKD2, PRKD3, PRKG1, PRMT1, PRNP, PROCA1, PROM1, PRPF19, PRPF6, PRPH2, PRPSAP1, PRR14L, PRRC1, PRSS50, PSD3, PSIP1, PSMA4, PSMB5, PSMC2, PSMD13, PSMD4, PSMG2, PSMG4, PSRC1, PTGER3, PTK2, PTPN1, PTPRF, PUF60, PWP1, PXMP2, PXMP4, QPCT, QRICH2, QSOX1, QTGAL, RAB36, RAB38, RAB4A, RAB7A, RAD54B, RAD54L2, RAG1, RALB, RANBP3L, RANGRF, RAP2B, RAPGEF5, RASA3, RASGEF1B, RASIP1, RASL10A, RASL12, RASSF2, RASSF5, RAX, RBBP8, RBBP9, RBCK1, RBM17, RBM19, RBM23, RBM39, RBM6, RBP1, RBP4, RCBTB1, RCCD1, RCE1, RCN3, RCVRN, RECQL5, RELA, RERE, RESF1, RFC4, RFLNB, RGL3, RGS22, RGS5, RGS9BP, RHBDD2, RHBDL3, RHCG, RHOB, RHOBTB3, RHOD, RHOF, RICTOR, RIMBP2, RIMS4, RINL, RIOK2, RIPK1, RIPOR2, RITA1, RMND1, RMP64, RNASE4, RNASEH2C, RNASEK, RNASEL, RNF14, RNF150, RNF187, RNF19B, RNF213, RNF215, RNF220, RNF25, RNF32, RNF4, RNF40, RNF6, RNF7, RNPEP, ROBO1, RP1L1, RPA1, RPAP1, RPF2, RPL30, RPL37, RPL7L1, RPL8, RPN1, RPN2, RPP25, RPRD1B, RPRD2, RPS10, RPS12, RPS13, RPS19, RPS24, RPS3, RPS6KB2, RRAS, RRBP1, RRM2B, RRP15, RSL24D1, RSPH14, RSPH3, RSPH4A, RSRC2, RSU1, RUBCNL, RUNDC3A, RUSC2, RWDD1, S100A10, S100A11, S1PR2, SACK1F, SAMM50, SAP18, SARM1, SART3, SAXO2, SBNO1, SBNO2, SCAF8, SCAMP5, SCAPER, SCG3, SCN2B, SCNN1D, SCRN2, SCYL3, SDC3, SDC4, SEC14L3, SEC22A, SEC24B, SEC61A1, SEC62, SEC63, SEH1L, SELENOW, SEMA3A, SEMA4B, SENP7, SERAC1, SERINC1, SERP1, SERPINI1, SESN1, SETBP1, SETD5, SF3A2, SGIP1, SGK1, SH2B3, SH3BGR, SHF, SHISAL1, SHLD1, SIRAL2, SIRPA, SIRPB1, SIX4, SKOR1, SLC12A9, SLC15A3, SLC16A6, SLC17A7, SLC1A5, SLC1A7, SLC22A17, SLC22A5, SLC22A8, SLC23A2, SLC25A1, SLC25A18, SLC25A34, SLC25A39, SLC27A1, SLC27A6, SLC29A3, SLC2A12, SLC35A5, SLC35B1, SLC35E1, SLC35G1, SLC37A2, SLC37A3, SLC37A4, SLC39A11, SLC39A8, SLC43A1, SLC44A2, SLC4A8, SLC60A1, SLC61A1, SLC6A6, SLC75A1, SLC7A1, SLC7A2, SLC9A8, SLCO3A1, SLITRK6, SLU7, SLX4IP, SMARCD1, SMARCD3, SMARCE1, SMG6, SMIM13, SMIM45, SMPD2, SMPDL3A, SMTN, SMU1, SMYD2, SNAP25, SNAPC5, SNCAIP, SNRNP25, SNRNP70, SNRPA1, SNRPC, SNRPE, SNU13, SNUPN, SNX1, SNX19, SNX21, SNX5, SNX9, SORBS3, SOS1, SP4, SPAG4, SPATA25, SPATA6, SPG21, SPIRE1, SPMIP8, SPRTN, SPSB2, SPTBN5, SQOR, SREBF2, SRGAP3, SRI, SRPRA, SRRD, SRRM4, SRRM5, SRSF7, SRSF8, SRSF9, SRXN1, SSC5D, SSR3, ST3GAL3, ST3GAL5, ST6GALNAC2, ST8SIA2, STAM2, STARD10, STARD3, STARD4, STAT4, STAT6, STC2, STEAP1, STK17A, STK35, STON2, STPG1, STRN3, STRN4, STX7, STXBP4, STXBP5L, STYK1, SUCLG2, SUDS3, SULF2, SULT1A4, SUMF2, SUPV3L1, SVOP, SYCE1L, SYF2, SYK, SYMPK, SYNE3, SYT14, SYT4, SYT9, SYTL3, SZT2, TADA2B, TAF10, TAF4, TAF8, TAFA2, TAGLN3, TANC2, TANGO6, TAPBPL, TARBP1, TAX1BP3, TBC1D20, TBCD, TBPL1, TBX3, TBX6, TCF7, TCOF1, TCP10L, TCP11L2, TCTN1, TCTN2, TDG, TDP1, TDRD12, TEDC1, TEN1, TENT4A, TES, TEX261, TEX9, TFAP2B, TFG, TFIP11, TGFB3, TGIF2-RAB5IF, THBS4, THG1L, THNSL2, THTPA, TICAM1, TIGAR, TIGD6, TIMCC, TIMM44, TIMMDC1, TIMP3, TIPIN, TLN2, TLR5, TM2D3, TMA16, TMC7, TMED2, TMEM108, TMEM109, TMEM116, TMEM120B, TMEM126B, TMEM127, TMEM128, TMEM130, TMEM132C, TMEM132E, TMEM221, TMEM229B, TMEM230, TMEM258, TMEM259, TMEM37, TMEM39A, TMEM43, TMEM80, TMEM87A, TMEM9, TMEM9B, TMIE, TMOD3, TMX4, TNFAIP3, TNFRSF13C, TNFRSF19, TNFSF10, TNFSF13, TNIK, TNK2, TNRC6B, TOB1, TOGARAM2, TOM1L1, TOMM40L, TOMM70, TOP6BL, TOR1AIP1, TP53BP1, TP53RK, TPCN2, TPD52, TPGS2, TPI1, TPM1, TPRA1, TPRG1L, TRA2B, TRAPPC3, TRAPPC4, TRAPPC6B, TRAPPC9, TRIB2, TRIM35, TRIM66, TRIP4, TRIP6, TRMT11, TRMT2A, TRMT9B, TRPC3, TRPC4, TSPAN15, TSPAN31, TSPAN9, TSPYL4, TTBK2, TTC12, TTC17, TTC23, TTC32, TTC38, TTC39C, TTC7A, TTF2, TTI1, TTLL11, TTLL4, TTLL6, TTLL7, TTPAL, TUB, TUBA1C, TUBE1, TULP1, TULP4, TWSG1, TXNRD2, TYMS, TYRP1, U2AF1L4, UACA, UBALD2, UBE2E3, UBE2V1, UBE3B, UBLCP1, UBOX5, UBR3, UBXN7, UCKL1, UCP2, ULK1, UMPS, UNC13C, UNC45A, UNC5D, UPB1, UPF3A, UQCC2, UQCC3, UQCC6, UQCR10, URI1, UROD, USE1, USP14, USP15, USP30, UTP18, UTP4, VAMP2, VAMP3, VAPA, VAT1L, VAV3, VCF1, VDAC1, VIPR1, VIRMA, VLDLR, VMAC, VN1R1, VPS11, VPS26A, VPS37B, VPS37C, VPS37D, VPS41, VPS4B, VPS53, VTI1B, VWA5B1, WARS1, WASF1, WASHC3, WASL, WBP2NL, WDFY2, WDR18, WDR43, WDR5B, WDR73, WDR83, WFIKKN2, WIPI1, WLS, WNT10A, WNT8B, WSB2, WSCD2, WTAP, WWOX, WWTR1, XBP1, XKR7, XRCC1, XRCC2, XRCC3, YAE1, YBX3, YEATS4, YIPF3, YKT6, YPEL1, YPEL5, YTHDC2, YWHAZ, ZBBX, ZBED8, ZBTB38, ZC3H10, ZC3H13, ZDHHC13, ZDHHC17, ZDHHC24, ZFAND1, ZFAND2A, ZFP36L2, ZIC2, ZKSCAN5, ZNF132, ZNF135, ZNF180, ZNF20, ZNF24, ZNF266, ZNF281, ZNF296, ZNF329, ZNF335, ZNF385B, ZNF391, ZNF410, ZNF415, ZNF417, ZNF439, ZNF487, ZNF518A, ZNF525, ZNF527, ZNF529, ZNF557, ZNF580, ZNF609, ZNF665, ZNF736, ZNF763, ZNF773, ZNF774, ZNF780A, ZNF782, ZNF787, ZNF8, ZNF813, ZNF823, ZNF839, ZNF84, ZNF862, ZNF93, ZNHIT1, ZNHIT6, ZNRF1, ZNRF3, ZPR1, ZSCAN21, ZSWIM3, ZSWIM5, ZW10

Column: 41467_2022_33427_MOESM6_ESM.xlsx-eQTLs_overlapping_Loops-eGene_ID
Caption: that are potentially relevant for retinal gene regulation, we incorporated 14,859 previously reported retina eQTLs**3**  Supplemental Data 3
Genes (1775): A4GALT, AASS, ABAT, ABCA4, ABCA8, ABCB8, ABCB9, ABCC3, ABCC5, ABCC8, ABCF3, ABHD17C, ABLIM3, ACAA2, ACAD11, ACADSB, ACAP1, ACAT2, ACBD4, ACO2, ACOT1, ACOT2, ACP6, ACSS2, ACTC1, ACTL6B, ACTMAP, ACTN1, ACTR5, ADA2, ADAM11, ADAM20, ADCY4, ADCY5, ADD2, ADHFE1, ADK, ADPGK, ADPRH, ADSS1, AFG1L, AGAP1, AGAP3, AGL, AGO1, AHNAK2, AIPL1, AIRIM, AK7, AK9, AKAP1, AKAP6, AKAP7, AKAP8, AKIP1, AKR1C2, AKR7A2, AKT1, ALAD, ALDH18A1, ALDH1A2, ALDH1A3, ALDH1B1, ALDH6A1, ALDH7A1, ALDH8A1, ALDOC, ALG11, ALG9, ALKBH3, ALPL, AMIGO2, AMOTL2, ANAPC13, ANAPC5, ANKEF1, ANKK1, ANKLE2, ANKRD10, ANKRD13C, ANKRD24, ANKRD33, ANKRD53, ANKS6, ANXA6, ANXA7, AOC2, AP2M1, AP3M1, AP3M2, APC2, APCDD1, APH1B, APIP, AQP11, AQP3, AQP6, ARAP1, ARAP3, ARFGEF2, ARGLU1, ARHGAP29, ARHGAP45, ARHGEF10L, ARHGEF35, ARHGEF7, ARL1, ARL17A, ARL4A, ARL4D, ARL6IP4, ARMH4, ARPC5, ARPIN-AP3S2, ARSG, ASCC1, ASCC2, ASF1A, ASIC1, ASIC4, ASNS, ASPDH, ATF1, ATF4, ATF7, ATG16L2, ATG5, ATN1, ATP11A, ATP11B, ATP13A2, ATP13A4, ATP1A4, ATP2C1, ATP5MC2, ATP5MJ, ATP6V0A2, ATP6V0B, ATP7B, ATP8B3, ATP9A, ATXN7L2, AUP1, AVEN, AXDND1, B3GALT6, B3GAT3, B4GALNT1, BABAM1, BACH1, BAHCC1, BAIAP2, BAMBI, BCAR1, BCL7B, BDH2, BDP1, BEST1, BICDL1, BICRA, BIRC7, BLTP3B, BMP3, BMPR1A, BNIP2, BOD1, BOLA3, BPHL, BPNT1, BRINP1, BRK1, BSPH1, BTBD19, BTBD2, BUD23, C11orf98, C12orf43, C16orf86, C19orf18, C1orf115, C1orf141, C1orf52, C5AR1, C6orf120, C6orf132, C8orf58, C9orf72, CAB39L, CABP4, CABP5, CACNA1S, CACNA2D4, CACNG4, CALM3, CALML4, CAMK2N1, CAP2, CAPG, CAPN14, CAPN2, CAPRIN2, CAPS, CARD10, CARD8, CARMIL3, CARNMT1, CASC3, CASD1, CASQ1, CASTOR1, CAV2, CBLN3, CBR4, CBX3, CCAR2, CCDC102B, CCDC110, CCDC122, CCDC144A, CCDC171, CCDC174, CCDC18, CCDC24, CCDC50, CCDC62, CCDC80, CCDC81, CCDC82, CCDC88B, CCDC90B, CCDC9B, CCK, CCNB1IP1, CCP110, CCR6, CCS, CCT2, CCZ1B, CD109, CD207, CD24, CD274, CD276, CD4, CD40, CD47, CD59, CD72, CD82, CDC26, CDC34, CDC37, CDH22, CDK3, CDK5R2, CDK5RAP1, CDK8, CDS2, CECR2, CELF6, CELSR2, CEMIP2, CENATAC, CENPE, CENPS, CEP112, CEP126, CEP128, CEP131, CEP250, CEP41, CEP43, CEP44, CEP85, CFAP161, CFAP61, CFAP91, CGGBP1, CHAF1A, CHD1L, CHD2, CHFR, CHKB, CHLSN, CHMP4A, CHPT1, CHRNA2, CHRNA3, CHRNB1, CHST2, CIB1, CIB2, CIMIP5, CIT, CKAP4, CKMT1A, CLDN1, CLDN12, CLDN15, CLEC18B, CLEC4F, CLHC1, CLN5, CLN6, CLSTN1, CLU, CMKLR1, CNIH1, CNIH4, CNKSR1, CNN2, CNOT12, CNPY1, CNRIP1, CNTN1, COG1, COG5, COG6, COL22A1, COL25A1, COL4A3, COL4A4, COL8A2, COL9A2, COMT, COPB2, COPZ1, COQ3, COQ5, COQ7, COX16, COX20, COX7A2L, CPNE4, CPPED1, CPT1B, CPT1C, CREG1, CROT, CRX, CRYAB, CRYBG3, CRYGS, CRYZ, CSNK1G2, CTH, CTSA, CUEDC1, CUX1, CXCL12, CXCL14, CYB561D2, CYB5R1, CYP2D6, CYTH1, CYTH2, CZIB, DAD1, DAO, DBF4B, DBNL, DCAKD, DCBLD2, DCN, DCST1, DCUN1D1, DDIT4, DDOST, DDR2, DDX1, DDX18, DDX21, DDX55, DDX59, DELE1, DENND5B, DEPTOR, DET1, DGKZ, DGLUCY, DHRS1, DHRS13, DHX35, DIDO1, DIS3L, DISC1, DIXDC1, DLG1, DLG4, DLK2, DMAC2, DNAAF19, DNAAF2, DNAAF5, DNAH17, DNAH5, DNAJB11, DNAJB5, DNAJC11, DNAJC13, DNAJC6, DNAL1, DNHD1, DNMBP, DOCK4, DOCK8, DOK6, DOP1B, DOT1L, DPCD, DPH1, DPY19L2, DPYSL3, DRAM1, DRC11, DRC8, DRD1, DROSHA, DSCAML1, DSE, DSTYK, DTD2, DTNA, DTX3L, DUS2, DUS3L, DUSP3, DUSP8, DUT, DYNLL2, DYNLRB1, DYNLT2B, DYNLT5, DZIP1L, EBPL, ECE2, EDEM2, EFHC1, EFHD1, EFNB2, EFS, EGLN1, EGLN2, EID3, EIF2A, EIF2B3, EIF3F, EIF3G, EIF4ENIF1, EIF4G1, ELFN2, ELMO2, ELMOD1, ELOVL2, ELSPBP1, EMC1, EMC10, EMC4, EML1, EMP2, ENDOV, ENGASE, EPAS1, EPB41L2, EPB41L5, EPRS1, ERCC1, ERICH2, ERMARD, ERMP1, ESCO1, ESRRB, ETFA, ETFRF1, ETNK2, EXOSC10, EXT2, EXTL1, FAH, FAM107A, FAM114A1, FAM168A, FAM171A1, FAM174B, FAM187A, FAM194C, FAM221A, FAM222A, FAM241B, FAM91A1, FAR2, FASTK, FASTKD2, FASTKD3, FBRSL1, FBXO45, FBXO7, FCF1, FDX1, FEM1A, FES, FGF14, FGF2, FGFBP3, FHIP2B, FIGNL1, FIS1, FKTN, FLACC1, FMC1-LUC7L2, FMOD, FN3K, FNDC1, FNDC5, FOXJ3, FOXRED1, FRAT1, FREM1, FRRS1, FSTL1, FUT6, FZD4, GABARAPL1, GABPB1, GABRD, GABRR1, GABRR3, GALK2, GALNT4, GANAB, GAP43, GAS2L1, GAS7, GATAD1, GATD1, GBP1, GBP3, GCLC, GEMIN7, GET1, GET4, GFM1, GGCX, GGT7, GHITM, GIGYF1, GLCCI1, GLDN, GLRX2, GLRX3, GLTP, GMPS, GNA11, GNG12, GNMT, GNPDA2, GNPTAB, GOLGA3, GOLGA6L10, GOLGA8A, GPAT4, GPC6, GPN3, GPR135, GPR137B, GPR146, GPR153, GPR160, GPR162, GPR180, GPR37L1, GPRIN1, GPS2, GPX1, GPX4, GRAMD1A, GRAMD1B, GREB1, GRIA2, GRK3, GRK5, GRM4, GRPEL1, GSKIP, GSS, GSTM5, GSTZ1, GTF2H3, GTF2H5, GTF3A, GTF3C1, GTF3C6, GTPBP8, GUF1, H3C6, HABP4, HACL2, HAP1, HAPLN3, HAUS1, HBEGF, HDAC2, HDDC2, HEBP1, HEG1, HES1, HEXA, HEXB, HEY1, HFM1, HGS, HHAT, HHIPL1, HIC1, HINFP, HINT3, HIP1R, HK1, HKDC1, HMGB1, HMGN1, HPCA, HPS4, HS1BP3, HSD17B14, HSD17B6, HSP90AA1, HSP90B1, HSPA14, HTATIP2, HTR2A, HTRA1, HVCN1, IARS1, IARS2, IBTK, IER3IP1, IFI44, IFI44L, IFIT5, IFNLR1, IFT122, IFT25, IFT57, IFT80, IGDCC4, IGF1R, IGFL4, IGFLR1, IGHMBP2, IGSF11, IGSF21, IGSF9, IKBKB, IL11RA, IL17RA, ILDR2, ILK, ILRUN, IMPDH1, INAFM1, INAFM2, INCENP, INSIG1, INSR, INSYN1, INTS14, INTS4, INTS5, IP6K3, IPO13, IQCB1, IQCK, IQGAP1, IRAG1, IRAG2, IRF2BPL, IRF3, IRF6, ISL2, ITGA5, ITGA9, ITGB7, ITPA, JAG1, JAKMIP2, JMJD6, JMJD7, JRKL, KALRN, KANSL2, KASH5, KAT2A, KBTBD12, KCNA1, KCNA2, KCNAB1, KCNC4, KCND2, KCNH2, KCNMA1, KCNMB3, KCTD10, KCTD15, KDELR3, KDM2B, KDM5B, KDM7A, KHK, KHNYN, KIAA0408, KIAA1549, KIF16B, KLF3, KLF6, KLHL12, KLHL24, KLHL35, KLK10, KLRD1, KLRG1, KLRK1, KPNA3, KPNA5, KRAS, KRT10, KSR1, KTN1, KYAT3, L3MBTL2, L3MBTL3, LACC1, LAMA3, LAMA5, LAMP5, LARP1, LASP1NB, LCMT2, LCP1, LDAH, LDLR, LDLRAD3, LEFTY1, LEKR1, LEMD2, LEPROT, LGALS9, LGALSL, LIG1, LIG3, LIN28B, LIN52, LIN7C, LIPA, LIPG, LNP1, LOC122455340, LOXL2, LPCAT1, LPCAT2, LPIN1, LPIN2, LRCH1, LRCH4, LRIT2, LRP2BP, LRRC20, LRRC27, LRRC34, LRRC46, LRRC49, LRRC74B, LRRCC1, LRRIQ3, LRRK1, LSG1, LSM14A, LSM14B, LTB4R, LTB4R2, LUZP1, LYPD6, LYRM1, LYRM9, LYSMD4, LZTR1, LZTS3, MAB21L1, MAB21L2, MACROD1, MAD1L1, MAF1, MAGEF1, MAN1A1, MAN2A2, MAP10, MAP1LC3B2, MAP2K1, MAP2K5, MAP3K13, MAP7D1, MAPK6, MAPK8, MAPKAPK5, MAPKBP1, MAPRE2, MARCHF8, MBNL1, MCFD2, MCM3, MCM9, MDH1B, ME3, MECR, MED18, MED29, MED7, MED8, MEF2A, MELTF, MERTK, MESP1, MESP2, MEST, METTL22, METTL25B, METTL6, MFN1, MFSD1, MFSD2A, MGAT4A, MGAT5B, MGLL, MGME1, MGST3, MIA3, MIEF1, MINAR1, MINDY4, MIOS, MISP3, MKKS, MLF2, MLXIPL, MMAB, MMP2, MMP24OS, MNS1, MOB3B, MOK, MPHOSPH9, MPI, MPP7, MRC2, MRE11, MRGBP, MRM2, MRO, MRPL10, MRPL15, MRPL18, MRPL32, MRPL34, MRPL35, MRPL37, MRPL55, MRPS10, MRTFA, MS4A6A, MS4A7, MSH4, MSMO1, MSR1, MTA2, MTARC1, MTBP, MTCL1, MTCL2, MTERF2, MTG2, MTIF3, MTMR4, MTUS1, MUL1, MVB12A, MXRA7, MYH15, MYH3, MYL12A, MYLK4, MYO15B, MYO1D, MYO1H, MYO5A, MYO5B, MYO5C, MYO7A, MYOM1, MYRFL, MYRIP, N4BP3, NAGK, NAPB, NAPSA, NARS2, NAV1, NAXE, NBEA, NBEAL2, NBPF10, NCBP2AS2, NCEH1, NCMAP, NCOA1, NCOA5, NCOA6, NCOA7, NCOR2, NCR3LG1, NDFIP1, NDFIP2, NDNF, NDUFA11, NDUFB5, NDUFS2, NDUFV2, NECAB2, NECAB3, NEIL1, NEIL2, NEK11, NEK2, NEK5, NELL2, NEMP1, NENF, NET1, NEURL1B, NF2, NFASC, NFATC2, NFKBIZ, NFYB, NFYC, NGEF, NHLRC3, NIN, NIPSNAP1, NIT2, NKPD1, NKTR, NMB, NME4, NME5, NME9, NMNAT3, NMRK1, NNAT, NOL4L, NOL6, NOM1, NOP10, NOS2, NPAS2, NPAS4, NPHP3, NPHS1, NPIPB2, NPIPB6, NPM1, NPTX1, NQO2, NR1I2, NRBF2, NRXN2, NSFL1C, NSMCE1, NTM, NTPCR, NTRK3, NUAK2, NUCB2, NUDT14, NUDT2, NUMBL, NUP133, NUP160, NUP85, NVL, NXNL1, NXNL2, NXPE3, NXPH4, NXT1, OAT, OCEL1, OCIAD2, ODAD1, OPA3, ORC5, OSBPL1A, OSCP1, OSER1, OSGIN1, P2RY1, P2RY11, P3H3, P4HB, PABPC4, PACS1, PADI2, PAF1, PAFAH2, PAH, PALD1, PANX2, PAPPA2, PAQR3, PAQR4, PAQR7, PAQR9, PARD6B, PARK7, PARP11, PARP6, PARP9, PARPBP, PCBP3, PCDH9, PCDHA11, PCDHA12, PCDHA8, PCDHA9, PCDHAC2, PCDHB14, PCDHB3, PCDHGA2, PCDHGB4, PCK1, PCK2, PCM1, PCMT1, PCNP, PCSK4, PCYOX1L, PCYT1A, PDCD11, PDCD6IP, PDE2A, PDGFRL, PDHX, PDK2, PDPN, PDS5A, PEAK1, PEBP1, PEBP4, PEG10, PERP, PEX12, PEX14, PEX26, PEX3, PGAM5, PGBD4, PGBD5, PGCKA1, PGF, PHC3, PHETA2, PHF5A, PHLDB2, PHLPP1, PIAS1, PIERCE2, PIGN, PIGV, PIGZ, PIK3C2B, PIK3C3, PITPNM2, PITPNM3, PKD2, PKDCC, PKP1, PLA1A, PLA2G4B, PLA2G4C, PLA2G4D, PLA2G4E, PLAAT3, PLCH1, PLCXD2, PLEKHB1, PLEKHG1, PLEKHH1, PLIN1, PLOD2, PLS1, PLXDC2, PLXND1, PNKP, PNMA8A, PNPLA2, PNPLA6, PODN, PODXL2, POLD2, POLG, POLM, POLR1F, POLR2H, POLR2I, POLR3H, POP5, POU2F1, PPARA, PPCDC, PPDPF, PPFIA4, PPM1L, PPP1R1B, PPP1R2, PPP2R3A, PPP2R3C, PPP2R5A, PPP3CC, PPP3R1, PPT1, PPTC7, PRCD, PRDM8, PRDX2, PRELID3B, PRELP, PREP, PRIM2, PRKAB1, PRKCA, PRKCB, PRKCH, PRKCSH, PRKD2, PRKD3, PRKG1, PRMT1, PRNP, PROCA1, PROM1, PRPF19, PRPF6, PRPH2, PRPSAP1, PRR14L, PRRC1, PSD3, PSIP1, PSMA4, PSMB5, PSMC2, PSMD13, PSMD4, PSMG2, PSMG4, PSRC1, PTGER3, PTK2, PTPN1, PTPRF, PUF60, PWP1, PXMP2, PXMP4, QPCT, QRICH2, QSOX1, QTGAL, RAB36, RAB38, RAB4A, RAB7A, RAD54B, RAD54L2, RAG1, RALB, RANBP3L, RANGRF, RAP2B, RAPGEF5, RASA3, RASGEF1B, RASIP1, RASL10A, RASL12, RASSF2, RASSF5, RAX, RBBP8, RBBP9, RBCK1, RBM17, RBM19, RBM23, RBM39, RBM6, RBP1, RBP4, RCBTB1, RCCD1, RCE1, RCN3, RCVRN, RECQL5, RELA, RERE, RESF1, RFC4, RFLNB, RGL3, RGS22, RGS5, RGS9BP, RHBDD2, RHBDL3, RHCG, RHOB, RHOBTB3, RHOD, RHOF, RICTOR, RIMBP2, RIMS4, RINL, RIOK2, RIPK1, RIPOR2, RITA1, RMND1, RMP64, RNASE4, RNASEH2C, RNASEK, RNASEL, RNF14, RNF150, RNF187, RNF19B, RNF213, RNF215, RNF220, RNF25, RNF32, RNF4, RNF40, RNF6, RNF7, RNPEP, ROBO1, RP1L1, RPA1, RPAP1, RPF2, RPL30, RPL37, RPL7L1, RPL8, RPN1, RPN2, RPP25, RPRD1B, RPRD2, RPS10, RPS12, RPS13, RPS19, RPS24, RPS3, RPS6KB2, RRAS, RRBP1, RRM2B, RRP15, RSL24D1, RSPH14, RSPH3, RSPH4A, RSRC2, RSU1, RUBCNL, RUNDC3A, RUSC2, RWDD1, S100A10, S100A11, S1PR2, SACK1F, SAMM50, SAP18, SARM1, SART3, SAXO2, SBNO1, SBNO2, SCAF8, SCAMP5, SCAPER, SCG3, SCN2B, SCNN1D, SCRN2, SCYL3, SDC3, SDC4, SEC14L3, SEC22A, SEC24B, SEC61A1, SEC62, SEC63, SEH1L, SELENOW, SEMA3A, SEMA4B, SENP7, SEPTIN3, SEPTIN4, SERAC1, SERINC1, SERP1, SERPINI1, SESN1, SETBP1, SETD5, SF3A2, SGIP1, SGK1, SH2B3, SH3BGR, SHF, SHISAL1, SHLD1, SIRAL2, SIRPA, SIRPB1, SIX4, SKOR1, SLC12A9, SLC15A3, SLC16A6, SLC17A7, SLC1A5, SLC1A7, SLC22A17, SLC22A5, SLC22A8, SLC23A2, SLC25A1, SLC25A18, SLC25A34, SLC25A39, SLC27A1, SLC27A6, SLC29A3, SLC2A12, SLC35A5, SLC35B1, SLC35E1, SLC35G1, SLC37A2, SLC37A3, SLC37A4, SLC39A11, SLC39A8, SLC43A1, SLC44A2, SLC4A8, SLC60A1, SLC61A1, SLC6A6, SLC75A1, SLC7A1, SLC7A2, SLC9A8, SLCO3A1, SLITRK6, SLU7, SLX4IP, SMARCD1, SMARCD3, SMARCE1, SMG6, SMIM13, SMIM45, SMPD2, SMPDL3A, SMTN, SMU1, SMYD2, SNAP25, SNAPC5, SNCAIP, SNRNP25, SNRNP70, SNRPA1, SNRPC, SNRPE, SNU13, SNUPN, SNX1, SNX19, SNX21, SNX5, SNX9, SORBS3, SOS1, SP4, SPAG4, SPATA25, SPATA6, SPG21, SPIRE1, SPMIP1, SPMIP8, SPRTN, SPSB2, SPTBN5, SQOR, SREBF2, SRGAP3, SRI, SRPRA, SRRD, SRRM4, SRRM5, SRSF7, SRSF8, SRSF9, SRXN1, SSC5D, SSR3, ST3GAL3, ST3GAL5, ST6GALNAC2, ST8SIA2, STAM2, STARD10, STARD3, STARD4, STAT4, STAT6, STC2, STEAP1, STK17A, STK35, STON2, STPG1, STRN3, STRN4, STX7, STXBP4, STXBP5L, STYK1, SUCLG2, SUDS3, SULF2, SUMF2, SUPV3L1, SVOP, SYCE1L, SYF2, SYK, SYMPK, SYNE3, SYT14, SYT4, SYT9, SYTL3, SZT2, TADA2B, TAF10, TAF4, TAF8, TAFA2, TAGLN3, TANC2, TANGO6, TAPBPL, TARBP1, TAX1BP3, TBC1D20, TBCD, TBPL1, TBX3, TBX6, TCF7, TCOF1, TCP10L, TCP11L2, TCTN1, TCTN2, TDG, TDP1, TDRD12, TEDC1, TEN1, TENT4A, TES, TEX261, TEX9, TFAP2B, TFG, TFIP11, TGFB3, TGIF2-RAB5IF, THBS4, THG1L, THNSL2, THTPA, TICAM1, TIGAR, TIGD6, TIMCC, TIMM44, TIMMDC1, TIMP3, TIPIN, TLN2, TLR5, TM2D3, TMA16, TMC7, TMED2, TMEM108, TMEM109, TMEM116, TMEM120B, TMEM126B, TMEM127, TMEM128, TMEM130, TMEM132C, TMEM132E, TMEM221, TMEM229B, TMEM230, TMEM258, TMEM259, TMEM272, TMEM37, TMEM39A, TMEM43, TMEM80, TMEM87A, TMEM9, TMEM9B, TMIE, TMOD3, TMX4, TNFAIP3, TNFRSF13C, TNFRSF19, TNFSF10, TNFSF13, TNIK, TNK2, TNRC6B, TOB1, TOGARAM2, TOM1L1, TOMM40L, TOMM70, TOP6BL, TOR1AIP1, TP53BP1, TP53RK, TPCN2, TPD52, TPGS2, TPI1, TPM1, TPRA1, TPRG1L, TRA2B, TRAPPC3, TRAPPC4, TRAPPC6B, TRAPPC9, TRIB2, TRIM35, TRIM66, TRIP4, TRIP6, TRMT11, TRMT2A, TRMT9B, TRPC3, TRPC4, TSPAN15, TSPAN31, TSPAN9, TSPYL4, TTBK2, TTC12, TTC17, TTC23, TTC32, TTC38, TTC39C, TTC7A, TTF2, TTI1, TTLL11, TTLL4, TTLL6, TTLL7, TTPAL, TUB, TUBA1C, TUBE1, TULP1, TULP4, TWSG1, TXNRD2, TYMS, TYRP1, U2AF1L4, UACA, UBALD2, UBE2E3, UBE2V1, UBE3B, UBLCP1, UBOX5, UBR3, UBXN7, UCKL1, UCP2, ULK1, UMPS, UNC13C, UNC45A, UNC5D, UPB1, UPF3A, UQCC2, UQCC3, UQCC6, UQCR10, URI1, UROD, USE1, USP14, USP15, USP30, UTP18, UTP4, VAMP2, VAMP3, VAPA, VAT1L, VAV3, VCF1, VDAC1, VIPR1, VIRMA, VLDLR, VMAC, VN1R1, VPS11, VPS26A, VPS37B, VPS37C, VPS37D, VPS41, VPS4B, VPS53, VTI1B, VWA5B1, WARS1, WASF1, WASHC3, WASL, WBP2NL, WDFY2, WDR18, WDR43, WDR5B, WDR73, WDR83, WFIKKN2, WIPI1, WLS, WNT10A, WNT8B, WSB2, WSCD2, WTAP, WWOX, WWTR1, XBP1, XKR7, XRCC1, XRCC2, XRCC3, YAE1, YBX3, YEATS4, YIPF3, YKT6, YPEL1, YPEL5, YTHDC2, YWHAZ, ZBBX, ZBED8, ZBTB38, ZC3H10, ZC3H13, ZDHHC13, ZDHHC17, ZDHHC24, ZFAND1, ZFAND2A, ZFP36L2, ZIC2, ZKSCAN5, ZNF132, ZNF135, ZNF180, ZNF20, ZNF24, ZNF266, ZNF281, ZNF296, ZNF329, ZNF335, ZNF385B, ZNF391, ZNF410, ZNF415, ZNF417, ZNF439, ZNF487, ZNF518A, ZNF525, ZNF527, ZNF529, ZNF557, ZNF580, ZNF593OS, ZNF609, ZNF665, ZNF736, ZNF763, ZNF773, ZNF774, ZNF780A, ZNF782, ZNF787, ZNF8, ZNF813, ZNF823, ZNF839, ZNF84, ZNF862, ZNF93, ZNHIT1, ZNHIT6, ZNRF1, ZNRF3, ZPR1, ZSCAN21, ZSWIM3, ZSWIM5, ZW10
